Paper: PMC10282087
Source: Rummagene, which extracts columns of genes from supplementary tables. Genes are given as human symbols even where the study used another organism, and not in the table's order.

Column: 41467_2023_39412_MOESM4_ESM.xlsx-Sheet1-Gene_Symbol
Caption: performed at Jingjie PTM Biolabs (Hangzhou, China), and the resulting MS/MS data (Supplementary Data **1**)  Supplementary Data 1
Genes (1107): CRYBA4, HFE, SLC3A2, HACD3, DNAH10, PSKH1, FAM110B, TRMT6, RPL5, SLC35A1, USP18, GPRASP1, CNTN5, SANBR, CHAT, SYT12, PHLPP2, RABL6, TRAF2, CHAF1B, RASL11A, ZNF862, FGD1, DAB2IP, PLXNB2, PLEKHM2, SERPINH1, MOCOS, NAIP, SERPINC1, RMND1, TIGD1, ITGB8, FRAS1, CDY2A, WDR13, NRG3, PIF1, WT1, BCLAF1, CCDC144A, MITD1, GRB7, USP34, CSTF2T, ATG16L1, RORA, DENND1A, CPLANE1, NVL, SPMAP2, RIPPLY3, FOXO3, DEPP1, ELOA, PSMD6, ESCO2, MYOF, KMT2E, SP1, RPL35, CEP152, BAG4, MAN2A2, NLRP11, HEATR5B, BEGAIN, ASCC3, MTHFD1, BNIP3, NARS1, ATP6V1A, UGP2, TUBB2A, MYBBP1A, ATP2A1, SRSF4, C17orf75, VPS13C, MMP9, DDX52, SEPTIN5, IQCB1, TWIST2, WDR5B, MAN2C1, LRTM3, TUBE1, PALB2, TEKT2, STAB2, PRPF19, GPR150, ZNF207, VPS13D, CFI, CAPN1, KDSR, STAMBP, DRC7, RBM46, SMC4, KDM5B, GRM8, LRRC59, SLC25A11, MYCBP, ABCC1, PRIMPOL, MYH6, PPA2, CCT7, GMNC, HSP90AB1, CEACAM8, TEX15, TEP1, TRUB2, SDHB, VCP, FAM131A, PUS10, MFN1, TENM2, DZIP3, RBM34, ABCF2, TNKS2, BTBD2, CHD1, ZNF549, SPATA33, KCTD10, RPL12, MCPH1, GPR179, NUP98, RPS17, CP, PKM, DAZAP1, AGK, HERC6, ANKRD18A, LANCL2, PDE6D, OVCH2, MTERF3, TARS3, ADM, CC2D2A, SYNE2, PCDHGA10, TMEM161A, ZEB2, ETV5, CR2, PIWIL3, ICAM5, THOC1, TXLNG, PPFIA1, TASOR, ZNF142, MLXIPL, U2AF2, PHF12, ASAH2, TECPR2, IFI44L, CDC73, SELENBP1, SRSF7, LVRN, DNAJC11, GAS2L3, NOS3, BCKDK, PCMT1, LRRC10B, MTREX, NAT2, ZNF132, PLS3, NDUFA10, KIF4A, EIF3A, GALNT3, ZBTB24, LRP2, XDH, RGS20, EXTL3, EIF3F, PES1, PRDM15, MNS1, TNKS, PLCB2, GPR101, HUWE1, PDXDC1, INTS13, MPO, PLEC, DORIP1, TCF25, EFHD2, DMD, SPATA22, NIPSNAP1, PDHX, SDHA, DOCK1, HBD, ADCY2, ZNF516, NOTCH4, DISP3, MOV10L1, SNX29, AIFM1, CUX2, PPP1CA, ASPM, RXRB, AKAP1, CCHCR1, PPL, H3-3A, SLC35F5, KLF13, MYOD1, SEC14L1, XPC, UCK1, KLHDC9, PML, GPI, CXCL9, PHLPP1, ODAD2, CCR7, EIF3B, SLC25A1, WNT9B, SESN1, CCDC81, CSF3, SIN3B, KHDC4, GJA3, DNAH5, TRIM17, CUL5, PLEKHG4B, ZFR2, DOK6, KCTD14, KIF21A, EML5, WWC2, FIS1, EIF3I, NTN1, ARHGEF11, KLB, TTC13, MPI, TRIM4, ITM2A, HDLBP, GSDME, SLC9B2, ALDH8A1, PPP6R2, UBA52, SLK, PROK2, KLHL9, TIE1, PCLO, SELENOV, ZBTB20, SLC33A1, SOX3, MAP3K1, IL20, GABRA4, KLHDC1, DDX6, SMAP1, ALDH18A1, SAMD9L, SF3B3, TPRG1, DNAAF1, PIGN, ATAD1, PRSS1, ZNF594, APOA1, CCND1, MORC4, RANGAP1, MFN2, MCTP2, ATP6V0A2, PIK3R4, CLPSL1, ZC3H12B, TMPO, MICALL2, RNF151, CCDC85C, RAB11A, RIMS1, DBF4, SORBS1, KAT6A, ACTRT1, TBL1XR1, AKAP8L, PAWR, KDM4E, MAST4, AAAS, EGLN2, CDAN1, PFDN6, SZRD1, MROH9, KIAA0825, ZCCHC4, TMSB10, TMEM231, TEX38, PCK2, ANKRD11, U2AF1L4, SHROOM2, KIF5B, AP4E1, OTUD6B, CAPZA2, RAB21, CSNK1A1L, CPXM2, OR10J1, PRDM7, TMPRSS11D, ZNF627, ADGRB2, DVL1, TFF3, WDR77, ACSS1, MARK2, MTX2, SPINT4, RAD51D, PHC2, EIF3CL, MYB, CFAP43, ANKRD30B, NUDT21, MSL3, BRD2, USP25, EMD, PKD1L3, NFS1, TMA7, CCDC197, TBC1D1, AIMP2, BTBD9, MARS2, SHANK2, PKD1L1, ZNF280D, PANK2, NSMF, NDUFA12, GK2, NECAP2, ADRA2B, PGAP2, NIPSNAP2, BBS9, ATXN2, ADGRL4, CUL2, TUBA1B, SRCAP, TUBB4B, GVQW3, ZZEF1, TACC3, SRCIN1, AATF, DPF1, SIGLEC1, TAAR8, DOCK2, DMGDH, DUSP5, MACF1, PITPNM2, BTBD10, NCOR2, EEF1G, PYGL, MAGEA11, RBM4B, SYN3, PFKFB3, NFKB2, C9orf43, PCYOX1, OTUD4, PLCB1, TIA1, EIF3D, KMT2A, SLC22A8, TPT1, KMT2D, LRFN3, ANXA1, GPR18, ZNF407, FBLN1, OSBPL11, PRPS2, USP35, PAK5, ZHX2, DAAM1, MTUS1, ALPG, ABCD3, MYH11, DDB1, TSGA10IP, CDHR1, KCNK12, ZNF875, PCBP2, PDE5A, MRPS34, DIS3L2, COA7, PLEKHG5, AMBRA1, ARID1A, ATP5F1A, SH3RF3, UBE2NL, TACC1, DHCR7, RET, NDC80, TLL2, PLCH1, CUL3, MYH13, DSG2, ARHGAP44, ABTB2, CSRP2, ALG5, SPHKAP, DDX31, UCP1, CNNM2, ADAMTS19, KLHL11, DST, DENND4C, GPR156, DNAJA4, PCM1, RNF41, BTBD1, KIF18B, LRIG1, USP6, LRRC37A, CCDC136, ZC3H13, SHANK3, CASP8AP2, HSPA6, RC3H2, CLDN9, ARL5A, TPD52L1, DIS3, BRK1, SLC16A1, PRKDC, ZFP37, BAZ1B, PRDM11, GRIN3B, CLMP, NSUN2, STK10, ZNF573, CTNNB1, STAG3, ADAMTS2, GPHB5, MAP3K4, SIK1, TIGD2, RIOK1, RAVER1, ARHGEF40, STK31, B3GALT9, SNW1, KLHL13, ECD, TBC1D22A, PURA, ANKS6, HDX, MINDY4, PRPF31, SAMTOR, SRPRB, RBM10, PARP1, SACK1C, TANC1, POLR3G, CCDC154, POGZ, USP9X, CNNM1, HBS1L, AKAP6, CCDC186, KPNA2, HPRT1, PALLD, KLF10, SRRT, UACA, IL36G, SETD2, LDHB, SPMAP2L, FOXD2, PGBD3, ADAT1, MSH6, PHEX, NIF3L1, CFL1, MOB2, AGPAT4, ETNPPL, FLOT1, ADRA1D, DNAH1, TGFBRAP1, PPP1R1B, CENPS, DYNLL2, SLC25A6, ARHGAP26, ABCC4, ABHD16A, SAXO1, ITIH4, ARMH2, HSPA2, PSMD1, FAM107A, ACSS2, STIL, PRTN3, CACNB1, NWD1, ZNF804B, DNAI3, GSS, WNT16, AUP1, GOLGB1, P2RY10, NEB, B4GALNT2, MALRD1, DLG5, SLC20A1, RAB36, SAMD1, PHF2, RASGRP2, POLR1A, PTCHD4, MUC5B, SNX25, ARFGEF1, REC8, RICTOR, SHROOM3, NBEAL1, AJUBA, CHGB, JPT2, CFAP47, PHLDA3, FARP1, VCAN, ACADVL, GNAT3, REPIN1, VDAC2, PPARA, MYEF2, PPP2R3B, GUCY2D, CTNND1, CNTROB, C10orf67, ARHGAP27, KEAP1, DIDO1, MGAT5, MBP, POLR3H, NF1, PCNT, ASXL2, ZNF433, RALBP1, MYH10, AK9, KIF2A, MRPS21, SCAPER, TRAPPC9, TCP1, SDHAF3, FGD5, IP6K2, PRKG2, FOXO1, OBSCN, UBL3, TAF6L, ATXN7L2, GRK4, FAF2, SETD1B, CCDC200, DNAJB1, CRTAM, ST6GALNAC3, AKR1B10, PROX1, CSK, SLC12A6, NHSL3, BARX2, EIF3G, TECR, FBXO4, CTR9, COL6A5, CAMKK2, SMG5, ASXL1, ACSL3, SRGAP3, PPP1R10, ZNF532, NCOA2, JTB, ZNF764, PCOLCE, UPF1, ZNF337, SEPTIN8, COL3A1, NHERF4, SLC39A7, H2BW1, SLC25A13, H1-3, SP140, PLCG2, GPSM2, METTL25, RAF1, ITPRID2, NCOA1, C1QBP, SLC25A18, AGPAT1, EFCAB3, CCDC38, PSMB2, ATP12A, ATP7B, RPL38, LIG4, NOTUM, CNTN1, HHIPL1, TRPV4, BACH1, DOCK4, SPATS2L, PTPRN, HSPA5, PNMA8C, CKM, CCT3, FAM161A, SYNE1, YDJC, PDIA6, ACADM, MMP16, BCL2L12, RCAN1, RP1, PLB1, CNOT6L, MROH2A, OAS2, LARP1, MCM7, DNAJB4, MRPS6, KIR2DL4, ACOT9, ERCC4, REV3L, IPO4, UGGT2, HPS5, SPATA16, RB1, EFR3A, CCDC17, FBN1, SCAI, OR2T29, ZNF225, DOCK3, SLC6A17, HSDL2, BCAP29, GFUS, PRICKLE2, NIPBL, MAGEE1, ARC, PDS5A, ACACA, SCP2, FAM120AOS, ODF1, ENOX1, ST3GAL5, RNMT, GARIN6, GLI3, PIKFYVE, PIGH, DNAJC2, EIF5AL1, GRIN2A, PCDH20, MCRIP2, ALPK3, NOSIP, EGFL6, ACACB, ARSA, MFSD12, PAQR9, DYNC1H1, URB1, BRF1, LRP1, DHX35, ALDOC, ABRAXAS2, NUP43, SMARCA4, TULP1, WIZ, TRIM55, EMSY, SEC16A, TIMELESS, ADGRG2, EIF2B4, EPB41L2, CYP2A6, BLTP1, DMP1, ZBED6, DISC1, TNN, ANKRD34B, HSP90AA1, TNFRSF10B, PTPN20, PRRC2C, FTL, RBM6, IFI16, PLK1, CERKL, ANKS4B, FANCG, TARBP1, DPY19L1, SH2D3A, COL4A6, SCRN3, CHMP5, HAUS3, CYLD, ASB13, BDP1, TRIP11, PLAA, MAGI2, PLCD3, PAN3, ZBTB8A, SEPHS1, SBF1, EPB41L4B, PKN2, PAN2, TBC1D10C, TCIRG1, FARSA, EIF3M, GOLGA4, TMEM238, FLII, ZBTB48, CDYL, XRN2, MYO7A, ABCC2, BEND3, CLASP1, LRRC56, DNAH8, CLTC, LRRK2, KLHL22, SAMD9, LMNA, ANXA13, GCN1, SEC24B, CCDC198, KIAA1755, MLF2, ZBTB21, ZNF793, ALX1, ZNF608, DNAH7, UFSP2, IL33R, CXorf58, RAD23B, FMN2, KNTC1, SLC25A4, AGRN, FCHSD2, MSH2, HDGFL1, CYP8B1, TTC4, NCAPH, SPTBN4, ZNF564, CDK2, YLPM1, M1AP, PTPN13, LCTL, PSD3, CPSF6, MTMR7, WDR76, TCERG1, LYRM7, HEATR1, RBM15B, POF1B, BPNT1, PROM2, DUS4L, RBM44, NEU1, SLITRK5, CFAP44, HMSD, EIF4E1B, HSPG2, TDRD7, HNRNPR, ZSCAN5B, BBS2, CFAP73, SRPRA, RPN1, NFE2L2, SEMA4C, TRO, PHGDH, TPST2, STARD7, TCAF2, NEDD4, CNN3, IMMP1L, GBP1, PRR23C, HNRNPCL1, LONRF1, FARS2, MGA, ADAMTS6, TUFM, NT5C1B, MOV10, NOL10, GPR55, HIF1A, SRP72, LRRC8C, POLD1, TEX10, HBA1, MAP3K3, CYP2A13, SRRM1, RGS9, SFRP5, FAM120B, MAP7, CTNNA2, NEDD8, FAM3C, P3R3URF, PRDX2, USP28, ZNF71, ZMYM6, NUP188, APC2, SKOR2, MAP1A, CPLANE2, SGCZ, IKBKG, RBP4, CCT4, NAGK, LGALS3BP, NXPE2, PCDHB7, TNRC6B, MDN1, CCDC180, SH3BP5, TMEM33, GSTZ1, SPAG17, MUCL3, BAIAP2, ABTB3, SOS1, C17orf78, PPP1R7, YTHDF2, MAOB, CDK5RAP2, PCDHB2, ZNF546, CEP170, PKDREJ, KCNC3, TPM3, PRR33, AMOT, B4GALNT4, RPSA, MYRF, ATP5PO, MTRF1, NINL, BAG2, ARHGAP35, PSPC1, AXDND1, RIMS2, RGS7BP, PUS7L, PEX11A, ANAPC1, CALN1, LOXL4, ZNF106, DOCK10, LEO1, GTF2E2, STOML2, CTNNBL1, TREML2, BAZ2B, ZFYVE9, ALDH1A1, CFAP46, EIF3E, TMEM225B, HOGA1, SPTBN1, TIAM2, CPSF7, OTOP2, RLIG1, AMOTL2, CAGE1, C10orf120, AGBL5, CTPS2, YWHAE, RALGPS1, MGAT1, EPHA4, SYF2, DCDC1, TMEM273, KCNQ2, PPP1R35, POLRMT, GNB4, ROCK2, PEX5L, CDKL5, SLC25A3, KCNAB1, PTTG1IP2, AKAP8, NRDC, POLE, PTRH1, DMRTA2, TDRD1, WRNIP1, CMC1, ZNF486, DCST1, IFNA8, EIF3L, ELL2, SWT1, FEM1B, OR2B11, PSMD5, CCT2, DNAJC21, NFIB, C18orf63, MCM5, LRRK1, ADGRB3, HYDIN, INPP5J, IGF2BP3, MTMR3, TTN, ZNF787, ELL, SEMA5A, MRPS23, KNG1, KLHL12, MARCHF8, ACVR2B, VEPH1, RBSN, SARNP, GRSF1, ZBTB41, PSD4
